Source: Rummagene, which extracts columns of genes from supplementary tables. Genes are given as human symbols even where the study used another organism, and not in the table's order.

Genes (9): CD163, CD274, CD4, CD68, CD86, CD8A, FOXP3, IL17A, PCNA
Column: 10020_2025_1384_MOESM1_ESM.docx-1-The_specific_antibodies_were_used_in_IHC_experiment

Paper: PMC12743402
